Source: Rummagene, which extracts columns of genes from supplementary tables. Genes are given as human symbols even where the study used another organism, and not in the table's order.

Genes (81): SLC22A7, DDO, PAGE2, OR4S1, DET1, TAF1L, CHMP6, SPRR2D, TENM2, SGPP2, ARG1, KLHDC7B, DNPEP, GPR160, REP15, FGFBP1, DNAH2, AIF1L, CCT8L2, FAM47A, CACNA1C, CLDN1, TBC1D14, CHST13, TBX1, IGLL5, NANOS3, MRAP, TUT4, PADI1, CDH24, BMP3, CD19, SPOCK2, TMPRSS4, FGFR3, OLIG3, AQP3, CIMAP1D, LY6D, XRCC3, SV2C, MUC5AC, TMEM40, TMEM178B, PCDH19, SPRR1B, CTRC, GJB4, SLC17A4, IL20RB, TMEM200C, SLC4A10, CST6, ANXA8L1, CHST12, ACP4, KRT14, EDN2, HMX3, COMMD7, NT5DC4, CBLIF, SPRR2A, LCE3B, HSPB8, CHRD, TNS4, SFN, NHLH2, SPATA9, OR1J1, COL9A1, SLC26A1, NPBWR1, JAG2, ANGPTL7, BTBD16, SPRY4, PKP3, MEGF11
Column: main.nxml--Gene
Caption: (Fig. 5e). Of the 570 significantly regulated genes, about 200 coded for annotated proteins (**Table 1**)  Differentially expressed genes of whole gene expression transcriptomic profiling of gas plasma-treated human urothelial cancer tissues with at least a twofold increase or decrease. The table is sorted for up and downregulation and fold-changes (FC) in expressionGNLYGBARNF225APBB3SFTPA1PIP5K1ALAIR1CAP2KLHL6NPAS3LRRD1CTRCALPIOR5H1PCDHGA3MBLAC1PDILTCXCL13SELLPRDM16TMEM241PPCDCRASD2RPL32SLC30A2SNORA60SRGAP1PRDM13PCAREEHMT1TSGA13GCLMNR4A1ANKRD63FCRLASMIM10L2ARPS6KA1TAS2R13LTFOPA3FAM107AOR10P1VSIG10L2GeneDPYSLRRC2EOMESSCARNA3NANOS2RSPH1SNORA59BCOL20A1ELFN1PPP1R11RIT2IGLL1PLEKHG4BFAT2DYNC2LI1SLC25A47GOLGA7BBTN2A1CPB1CNPPRPF40BRNF24STK16ATP13A2TCL1ACYP4Z1MMP28SLC27A1UBIAD1SLC22A11SPATA1RETREG2CCDC66ANKRD30AHELZ2ALKAL2ZG16MTRSYCE2IL36BSAA1SAA2SERPINB13

Genes (83): CNP, ANKRD63, SLC25A47, ZG16, BTN2A1, IGLL1, PRDM13, FCRLA, SPATA1, PIP5K1A, OR10P1, CXCL13, RSPH1, KLHL6, LTF, GBA1, NPAS3, FAT2, VSIG10L2, SMIM10L2A, PCDHGA3, GCLM, LRRD1, UBIAD1, RPS6KA1, PRDM16, TCL1A, MMP28, CTRC, COL20A1, PCARE, SLC30A2, EHMT1, TAS2R13, SAA1, DPYS, GNLY, SAA2, SFTPA1, RASD2, SERPINB13, SRGAP1, RIT2, PPP1R11, SLC22A11, OPA3, GOLGA7B, NR4A1, PRPF40B, ELFN1, ALPI, ATP13A2, CYP4Z1, ALKAL2, OR5H1, CCDC66, SLC35D4, CPB1, PDILT, APBB3, CAP2, DYNC2LI1, TSGA13, IL36B, RNF225, SELL, HELZ2, ANKRD30A, NANOS2, LRRC2, PLEKHG4B, EOMES, FAM107A, PPCDC, STK16, MTR, SYCE2, RNF24, RETREG2, LAIR1, MBLAC1, RPL32, SLC27A1
Column: main.nxml--Gene_1

Paper: PMC10173201
